Paper: PMC11562590
Source: Rummagene, which extracts columns of genes from supplementary tables. Genes are given as human symbols even where the study used another organism, and not in the table's order.

Column: 40246_2024_693_MOESM3_ESM.docx-0-Gene
Genes (6): NFS1, DUSP1, TLR4, DDIT4, JDP2, SLC1A5

Column: 40246_2024_693_MOESM5_ESM.xls-Supplementary_Table_S5_DEGs_in-Article_title
Genes (445): ID3, PPFIA1, PLOD1, TCN1, CXCR3, CCL23, SRPRB, UBTD1, SLC9A8, PYHIN1, FOLR3, ECH1, CSTA, DDX1, C1RL, CMTM2, LAMP2, LILRA5, ATIC, OR12D2, MGST3, PLXDC2, SLC37A3, GPX3, SF3B3, LUZP1, CDA, ITGAX, OSM, SH2D1B, TP53I11, MDH1, CDK5R1, CA4, GADD45A, DAAM2, APEX1, NBEAL2, FBXO31, NSFL1C, VIPR1, GZMM, FOS, TMEM91, PELI1, GZMK, SAMSN1, PRKDC, SLC45A4, TGM3, CREB5, NDUFA8, ABHD14B, C3orf62, CD3E, STIP1, IMPDH2, FRAT2, TP53INP2, OLIG1, CD244, B4GALT5, TPST1, ADRB2, ARG1, HDC, IRS2, CD2, PLXNC1, TRIT1, ZMYND15, COG2, ADCY4, GCA, IL32, PEA15, PISD, SRPK1, BCL3, TLR8, CNDP2, VEGFB, ILF2, SDCBP, SF3A3, ABCG1, VNN1, CXCL16, TMEM109, PSMA5, ECHDC3, NCR3, DAPK2, ZNF467, RNF24, SLC40A1, SNN, VAMP8, PEMT, CTSO, PARP1, GPBAR1, RRAS, MAP4K1, CD96, DYNLT1, PPP1R3D, SIRPG, MBD6, FPR1, MCM3, PTDSS1, BANK1, S100A12, DPEP3, RUNX3, ABTB1, CLEC4E, PFKFB2, PLAUR, PLEKHB1, FTH1, OSCAR, HIP1, DDIT4, MYBPC3, RAB24, SNX27, IRAK3, VNN2, USP5, TRIM44, GRAMD1A, CHSY1, LRP10, FAM53C, PLAC8, RGS2, EXTL3, IL18RAP, ANKRD33, NT5C2, PFKFB4, ST6GALNAC2, PDZD8, CEBPD, UBQLN4, PADI4, INPP4B, BIN1, JUNB, FADD, SH3BP5L, SCAMP3, NFKBIA, TPCN2, NTNG2, RAB27A, CD81, HSDL2, DCAKD, PPP3CC, IMP3, REPS2, MFN2, ECHDC2, PANX2, DENND2D, CEBPB, SKAP1, ACP1, LMNB1, NQO2, XBP1, SLAMF6, DYSF, CLC, DOCK5, MAL, PRDX1, KRTCAP2, TSEN34, TMEM71, DDX18, ANKS1A, SLC31A2, MEFV, PRSS33, DRC2, SRM, HCST, IDH3A, CKAP4, P2RX7, CDC23, CYB5A, RRAGD, OCIAD2, STX19, DENND3, CX3CR1, CD1C, EPHB4, RAB2B, CLTCL1, LYAR, MCOLN2, JDP2, SLC35B2, ETS2, STAT4, BTNL8, KRTAP19-1, DDHD2, ZDHHC18, ST6GAL1, MMP9, ITGB7, FBXL13, SMPD3, C5AR1, MSRA, TGFBR3, SCRN1, FARS2, STK17B, RGL2, MORC2, DOCK10, HAL, MANSC1, EXOSC10, TBC1D14, TNFAIP6, JUP, NFS1, NKG7, HLA-DPA1, EVL, PROK2, CLEC4C, STK39, MME, ROPN1L, CSF1, SLC35A4, EFTUD2, PARP15, KCNJ15, ABHD3, RALB, HLA-DOB, UBE2B, LRBA, HIGD2A, HK2, CEACAM4, TMCC3, PTGER2, DPYSL2, RP2, E2F6, KIAA0319L, APOL3, THBS1, DUSP5, LEF1, GZMA, RGS18, SLC1A5, SLC19A1, TM6SF1, NCF4, ZNF516, CUTA, RBP7, ITM2C, RPGRIP1, GPR160, CYSLTR2, PRAM1, MRPL37, GOT2, CMTM6, MRPS17, SSB, NDEL1, PAQR8, ACOX1, PTPRCAP, ARHGAP19, ADA, GDPD3, AQP9, SPAG9, LRPPRC, BTBD10, SYAP1, MAP3K4, SLC22A15, PLEKHA1, QPCT, CD40LG, PYGL, OTX1, NDRG2, APRT, MGRN1, ANKRD11, MPV17, GORASP2, FRAT1, LAT2, CD28, DDX24, PDE3B, FCRL3, GZMH, ELP3, IL18R1, LANCL1, TLR4, E2F3, VPS37B, MEGF9, GPR141, ITM2A, GPI, B4GALT3, TRAK2, PRUNE2, BST1, FCRL6, CD3G, HK3, ERN1, ZNF281, WDR12, OR10A6, TMED3, CD3D, METRNL, CLDN9, IMP4, BCL2A1, CSNK1D, RNASE6, SORL1, MAN2A2, MYO5C, GBP4, KIF1B, KLHL8, SLC9D1, LAX1, OGFOD1, ABHD5, ANXA3, PGLYRP1, MCTP2, GPR18, SRFBP1, OSBPL2, TUBB, DYNLL1, CTSW, SLC11A1, CHST12, CD58, CAMP, CD55, IGFBP7, IL6R, EMG1, MAP3K3, FLT3LG, CRISPLD2, CBL, ARHGAP9, GNLY, ZNF512, BASP1, PPIH, MAEA, QTGAL, OR2M3, PELI2, MRPS15, G0S2, NDUFA3, CD52, NDST1, CD6, TLR2, ANPEP, SLC26A8, SLC16A3, RCN3, CD5, MXD1, CCL5, OR2M2, HLA-DMA, LRRN1, ELL, IL2RB, CYB5R4, POLR1C, ATP6V0B, PHPT1, CHST13, EOMES, PTTG1, TRIB1, NFIL3, SLA, CD160, CAMK1, CLEC4D, TCEA3, SLC29A1, MCEMP1, SOD1, SSR4, PAFAH2, SLC22A4, RHOC, IL1R2, EVI2A, DUSP1, CXXC5, CPVL, SAMM50, PFKFB3, HMGB2, EXOSC5, RASGRP4, CCND2, NAT10, MMP25, HSPH1, CYC1, CXCL10, PLEKHF1, ITGAM
